Source: Rummagene, which extracts columns of genes from supplementary tables. Genes are given as human symbols even where the study used another organism, and not in the table's order.

Genes (5): C3, C4A, C5, C6, C7
Column: jkns-2020-0305.nxml--Area_mm
Caption: C3 to C7 which was measured at the T2-weighted axial MRI are presented in **Table 4**  Area of the cord and the spinal canal from C3 to C7 at axial MRI, before and after the PFL surgeryC3CordCanalC4C5C6C7

Paper: PMC8590917
